Paper: PMC10286240 (part 3 of 4)
Source: Rummagene, which extracts columns of genes from supplementary tables. Genes are given as human symbols even where the study used another organism, and not in the table's order.

Column: Table_1.XLSX-Table_2-SARS-COVID-2_DEGs
Caption: Bioconductor package in R software. The datasets were analyzed individually and identified the DEGs (**Supplementary Tables S1**)  Click here for additional data file
Genes (1821): AADAT AANAT AAR2 ABCC2 ABCC8 ABCD1 ABHD17C ACADS ACAT2 ACD ACKR3 ACOT2 ACP2 ACSM5 ACTC1 ACTN3 ACTR3B ACTR5 ACTR6 ACYP1 ADAM23 ADAM32 ADAMTS14 ADAT1 ADCK2 ADCK5 ADD2 ADGRG4 ADGRG5 ADI1 ADM ADORA1 ADPRM ADRA1A ADRA2A ADRB1 ADRB2 ADRM1 AFF2 AFG2B AFMID AGA AGAP9 AGBL1 AGBL4 AGPAT4 AGTRAP AIFM2 AIG1 AIMP2 AK4 AK7 AKIP1 AKR1B1 AKR1E2 AKR7A2 ALAS2 ALDH1L1 ALG1 ALKBH1 ALKBH4 ALKBH7 ALKBH8 ALS2CL AMER3 AMIGO1 AMIGO2 AMMECR1 AMPD2 ANAPC13 ANAPC16 ANAPC7 ANK1 ANKDD1A ANKRD33B ANKRD34A ANKRD42 ANKRD46 ANO2 ANTKMT AP1G2 AP2S1 AP5S1 APIP APOC1 AQP3 ARF5 ARFRP1 ARHGAP36 ARL13B ARL14EP ARL16 ARL4D ARL6IP6 ARMC1 ARMC5 ARMC9 ARPC5L ARPP21 ARRDC1 ARRDC2 ARSG ARSK ARV1 ASB13 ASB6 ASB7 ASIC2 ASIC3 ASMT ASMTL ASPHD2 ASRGL1 ATF5 ATG4D ATP13A1 ATP2A1 ATP2B2 ATP2B3 ATP5IF1 ATP5MC1 ATP5MG ATP5PO ATP6AP2 ATP6V0B ATP6V1G2 ATXN7L2 AURKAIP1 B3GALNT2 B3GAT2 B3GAT3 B3GNT2 B3GNT9 B4GALNT1 B4GALT2 B4GAT1 BABAM2 BACH2 BAIAP2L2 BAMBI BANP BBLN BCL11B BCL2L12 BCL6B BCO1 BEND5 BEND6 BEST4 BEX5 BFAR BFSP1 BHMT2 BICDL1 BIN2 BIN3 BLM BLOC1S1 BLVRB BMP2 BMPR1A BRICD5 BRINP2 BRMS1 BTBD17 BTN2A1 BTN2A2 BTNL9 BYSL C11orf42 C12orf57 C14orf132 C19orf12 C19orf47 C1GALT1C1 C1QTNF1 C1orf115 C1orf56 C20orf96 C22orf23 C2orf68 C2orf72 C3orf18 C4B C6orf136 C8orf34 C9orf43 CA5B CABLES1 CABP1 CABP4 CABP7 CABYR CACNA1H CACNA2D4 CACNB3 CACNG2 CACNG3 CALHM2 CALN1 CAMK2N2 CAMKK1 CAMKV CAPG CARD6 CARHSP1 CASP8 CATSPERE CBARP CBS CCDC107 CCDC126 CCDC177 CCDC184 CCDC22 CCDC24 CCDC28A CCDC28B CCDC3 CCDC59 CCDC85A CCIN CCK CCL2 CCNB1IP1 CCNE1 CCNF CCNQ CCSAP CD163L1 CD24 CD300A CD38 CD4 CD83 CDADC1 CDC42EP3 CDH13 CDH18 CDH4 CDH8 CDHR1 CDHR3 CDK20 CDK2AP2 CDK5 CDKN2D CEBPG CELF5 CEND1 CENPV CEP128 CEP20 CES3 CES4A CETN2 CFAP157 CFAP184 CFAP210 CFAP251 CFAP276 CFAP45 CFAP53 CFAP57 CFAP90 CFAP99 CFDP1 CGREF1 CHCHD1 CHCHD4 CHCHD5 CHI3L2 CHMP6 CHRNA2 CHRNA3 CHRNA4 CHRNB1 CHRNB2 CHST1 CHST11 CHST3 CHST6 CHST7 CHST8 CIAO2A CIAO3 CIAPIN1 CIART CIB1 CIB2 CIMAP1B CISD2 CISH CKMT1B CLCNKA CLDN12 CLEC11A CLEC2L CLIC5 CLP1 CLVS1 CLVS2 CLXN CMBL CMPK2 CMTM6 CNGA3 CNGB1 CNIH2 CNPY4 CNTNAP5 COA3 COA4 COA7 COASY COCH COL19A1 COL22A1 COL26A1 COL8A2 COMMD10 COMMD4 COMMD9 COMT COPS7A COPZ1 COQ6 COQ7 COQ9 CORIN CORO1A CORO2A COX17 COX18 COXFA4L2 CPLX4 CPNE6 CPNE7 CPSF4 CPT2 CRABP2 CRACR2B CRISPLD1 CRYZ CSDC2 CSNK2B CSPG5 CSRNP3 CTBS CTSK CTU2 CTXN1 CUEDC1 CUTC CWC25 CX3CL1 CXADR CXCL2 CYB5A CYB5D2 CYGB CYP2S1 CYP2U1 CYP4F12 CYP4F3 CYSLTR1 CYYR1 DAB1 DAPL1 DBR1 DBX2 DCAF17 DCAF4 DCK DCLRE1A DCLRE1C DCST2 DCTD DCTN3 DCTN6 DDA1 DDC DDIT4L DDX25 DDX49 DEDD DEF6 DEGS2 DES DGCR6L DGKK DHRS11 DHRS7B DHX58 DIPK1C DIRAS1 DIRAS2 DLL1 DLL3 DMAC1 DMAC2 DMAP1 DNAAF2 DNAAF8 DNAJB11 DNAJC1 DNAJC14 DNAJC15 DNAJC27 DNAL4 DNASE1L2 DNASE2 DNMT3B DOK6 DOLPP1 DPAGT1 DPCD DPF1 DPH2 DPH3 DPM2 DPM3 DPPA4 DPY30 DRC3 DRG2 DTHD1 DUS3L DUSP12 DUSP7 DVL2 DXO DYDC2 DYNLT1 DYRK1B DZANK1 E2F4 EAF1 EBF4 EBNA1BP2 ECI1 ECT2L EDEM2 EDNRA EEF1AKMT1 EFHC2 EHHADH EIF2B4 EIF4E EIF6 ELAPOR1 ELAVL2 ELAVL4 ELFN1 ELFN2 ELK1 ELMOD3 ELOC ELOVL2 ELOVL4 ELP6 EMC3 EMC7 EMC8 EMX2 ENC1 ENO3 ENTPD7 ENTREP2 EOLA2 EPCIP EPDR1 EPHA10 EPOR ERCC4 ERG ERH ERVFRD-1 ESR1 ESRRG ETFB ETHE1 ETV3L EXOC8 EXOG EXOSC4 EXOSC6 EXOSC9 F2R FAAP100 FAIM FAM117A FAM117B FAM124B FAM131B FAM151A FAM162A FAM163B FAM167A FAM171A2 FAM181A FAM184B FAM185A FAM219B FAM222A FAM229A FAM234B FAM78A FAM89A FAM90A1 FANCF FANCG FASTKD3 FBXL12 FBXL14 FBXL15 FBXL6 FBXO16 FBXO28 FBXO31 FBXO33 FBXW4 FCER1G FCGR3A FCN1 FCN3 FDXR FERMT1 FES FHOD1 FIBIN FICD FIZ1 FKBP10 FMO4 FN3KRP FNDC4 FOLR1 FOXA3 FOXB1 FOXD1 FOXD2 FOXD4L1 FOXF1 FOXI3 FOXJ1 FOXP2 FOXRED2 FRAT1 FRMPD4 FRRS1L FSCN2 FSIP1 FTSJ3 FUCA1 FZD10 FZD8 FZD9 G3BP1 GAB3 GABRA3 GABRG2 GAL3ST4 GALE GALK1 GALNT16 GALNTL6 GAMT GBP1 GCAT GCK GCNA GDAP1L1 GDPD3 GEM GEMIN2 GFER GFOD1 GFUS GGH GHR GID4 GIMAP1 GJB6 GJC1 GJC2 GLIPR1 GLIPR2 GLIS2 GLRA2 GLRX5 GMEB2 GMIP GMPPB GMPR GNB5 GNG7 GNGT2 GNLY GOLGA7B GOLPH3L GOLT1B GON7 GORAB GPANK1 GPC3 GPC5 GPC6 GPD1 GPER1 GPLD1 GPR12 GPR137 GPR161 GPR173 GPR176 GPR20 GPR26 GPR27 GRAMD2A GREM1 GRID2IP GRIN3A GRK1 GRP GSTM1 GSTM3 GSTZ1 GTF2A2 GTF2E1 GTF2H3 GTF2H5 GTSE1 GUCA1C H2AC20 H2AJ H2BC12 H2BC21 H3C11 H4C2 H4C4 H4C9 HADH HAMP HCK HCN2 HDAC11 HDHD3 HDHD5 HEBP1 HEMK2 HENMT1 HES6 HHEX HIGD1B HIGD2A HIKESHI HILPDA HMBS HMGA1 HOMER3 HOOK1 HPCA HPN HRC HRCT1 HRH2 HS1BP3 HS6ST1 HS6ST2 HS6ST3 HSD17B6 HSDL1 HSPA12B HSPA1L HSPB6 HTR1B HTR2C HTR4 HYCC2 ICA1 ID1 ID3 ID4 IER5L IFI27 IFI27L1 IFI35 IFI6 IFRD2 IFT27 IFT52 IGDCC3 IGFBP4 IGLON5 IKBKE IL15RA IL18R1 IL33R IL6R IMMP2L IMPA1 INAFM1 INCA1 ING5 INO80C INSYN2A INSYN2B IP6K1 IQCC IQCE IQCN IQGAP3 IQSEC3 IRF2BP1 IRF3 IRF6 IRX2 IRX3 ISG20 ISG20L2 ISM1 ISOC2 ITGA2B ITGA4 ITPRIP JADE3 JAGN1 JAM3 JMJD6 JOSD1 JOSD2 JPH2 JPT1 JRK KAT14 KBTBD3 KCNA1 KCNA4 KCNA5 KCNAB1 KCNB2 KCND1 KCNE5 KCNF1 KCNH6 KCNH7 KCNIP1 KCNIP2 KCNIP3 KCNIP4 KCNJ11 KCNK3 KCNK9 KCNMB4 KCNN1 KCNN3 KCNV2 KCTD11 KCTD18 KCTD6 KDELR1 KDM4A KHDRBS2 KIAA1210 KIF24 KIF4A KIFC2 KLC4 KLF15 KLF6 KLHDC8A KLHDC9 KLHL12 KLHL17 KLHL34 KLHL42 KLK6 KMT5A KMT5C KRT15 KRTAP3-3 L2HGDH L3MBTL2 LAG3 LAGE3 LAMB4 LAMTOR1 LCMT2 LCT LDAH LDOC1 LENG1 LEPROT LGALSL LHFPL1 LHFPL4 LIAT1 LILRA6 LILRB4 LIMS1 LIN7A LIN7B LINGO3 LIX1 LMF1 LPAR5 LRAT LRATD1 LRFN2 LRFN3 LRGUK LRIF1 LRIT1 LRRC23 LRRC38 LRRC46 LRRC55 LRRC56 LRRC71 LRRC75A LRRN2 LRRTM1 LRTM2 LRTM3 LSM10 LSM4 LY6E LY6H LYN LYNX1 MAB21L1 MACROD1 MACROH2A2 MAD2L2 MAF1 MAFB MAGEF1 MAGOH MALL MANF MANSC1 MAP3K21 MARK1 MARVELD2 MASP1 MATCAP1 MATCAP2 MATN3 MCAT MCHR1 MCM2 MCRIP2 MCU MDK MEAK7 MED22 MED7 MEIS3 METRN METTL25 METTL4 METTL6 MFAP2 MFN1 MFNG MIEF1 MIF4GD MIGA2 MINAR1 MKRN2 MKRN3 MKX MLKL MLST8 MMACHC MMADHC MMEL1 MMP24 MMP25 MMP9 MOB3B MOB3C MORN1 MORN4 MORN5 MOSPD3 MPDU1 MPND MPP7 MPPED1 MPPED2 MPV17L2 MRAP2 MRNIP MROH2A MRPL1 MRPL11 MRPL14 MRPL17 MRPL21 MRPL34 MRPL36 MRPL42 MRPL43 MRPL54 MRPL58 MRPS11 MRPS18A MRPS23 MRPS26 MRPS28 MRPS34 MRPS35 MRPS7 MS4A7 MSRB1 MSRB3 MSX1 MT1F MT1X MTERF3 MTFMT MTFR1 MTG2 MTHFD2 MTHFS MTIF3 MTRES1 MTX3 MUL1 MUS81 MVB12A MYD88 MYL12A MYL6B MYOC MYOCD MYOT MZF1 MZT2B NAA10 NAAA NACC1 NALF2 NANS NAP1L5 NAPEPLD NAT14 NAXD NAXE NBPF9 NCBP2 NCEH1 NCF4 NCK1 NCK2 NDC1 NDUFA11 NDUFA3 NDUFA8 NDUFAF2 NDUFAF3 NDUFAF5 NDUFAF6 NDUFAF7 NDUFAF8 NDUFB4 NDUFC1 NDUFC2 NDUFS7 NEGR1 NEURL1 NEURL1B NEUROD1 NEUROD4 NEUROG1 NFATC1 NFKBIB NFKBIE NGDN NHERF1 NINJ2 NIPA2 NIPAL2 NIPSNAP1 NIPSNAP2 NKAPL NKRF NKX2-2 NLRP6 NME7 NMUR2 NOA1 NOC4L NOCT NOD1 NOD2 NOG NOL3 NOM1 NOMO1 NOP9 NPEPL1 NPIPA5 NPR3 NPTX2 NPTXR NQO2 NR2E1 NRARP NRBP2 NRGN NRM NRROS NRSN1 NSG2 NSMCE3 NT5C NT5C3A NT5M NTF3 NTHL1 NTN1 NTN3 NUAK1 NUBP2 NUDCD1 NUDT12 NUDT14 NUDT16L1 NUDT2 NUDT22 NUDT3 NUDT9 NUTF2 NXPH3 NXPH4 NYAP2 OAS1 OCA2 OCIAD2 ODAD2 OGDHL OLFML2B OPCML OPLAH OR1I1 OR7A5 ORAI2 OSCP1 OSGEP OST4 OTUD1 OVGP1 OXLD1 OXTR P2RX6 P4HA2 PABIR3 PABPC5 PABPN1 PACSIN1 PAFAH1B3 PAFAH2 PAK5 PANX1 PANX2 PAQR4 PARP16 PARP2 PARP3 PATZ1 PAX3 PAX6 PBDC1 PCBP3 PCDH11X PCDH11Y PCDH12 PCDHA11 PCDHA5 PCDHA6 PCDHB5 PCDHB6 PCDHB7 PCDHB8 PCDHGB1 PCDHGB2 PCDHGB4 PCGF6 PCOLCE2 PCTP PDCD2 PDCD5 PDE6H PDGFC PDIK1L PDPN PDRG1 PDXP PEBP4 PEF1 PELI2 PENK PEX12 PEX14 PEX7 PF4 PFKFB4 PGBD4 PGBD5 PGLS PGP PGPEP1 PGR PGRMC1 PHACTR1 PHB1 PHF19 PHF5A PHKG1 PHYHD1 PHYHIP PI16 PIDD1 PIGH PIGK PIGM PIGU PIGW PIGZ PIK3R5 PIM2 PIN1 PINLYP PIPOX PKNOX2 PLA2G15 PLA2G5 PLAAT1 PLAAT4 PLAC9 PLCD4 PLD4 PLEKHF2 PLEKHM3 PLIN5 PLP2 PLPP2 PLPP3 PLPP4 PLPPR3 PLPPR5 PMEL PMM1 PNCK PNMA3 PNMT PNP PNPLA3 PNPLA4 PNPLA5 PNPO POC1A POLD3 POLL POLR1C POLR1G POLR2J POLR3G POLR3GL POLR3H POP5 POP7 POSTN POU5F2 POU6F2 PPAT PPIC PPIL6 PPM1B PPM1D PPM1E PPM1L PPP1R11 PPP1R17 PPP1R2 PPP1R26 PPP1R3C PPP2R2D PPTC7 PRADC1 PRAF2 PRICKLE2 PRIMA1 PRIMPOL PRKN PRKRIP1 PRLHR PRMT3 PRMT6 PRMT8 PROCA1 PROCR PRPF31 PRR16 PRR3 PRRG2 PRRG3 PRRX1 PRSS12 PRSS56 PRTFDC1 PRXL2C PSEN2 PSENEN PSKH1 PSMB10 PSMB3 PSMB4 PSMB8 PSMB9 PSMD13 PTCD2 PTCHD4 PTGIS PTGR3 PTGS1 PTPA PTPRH PTPRR PTRH2 PUDP PUS1 PUS3 PVALB PVR PWP2 PWWP2B PXYLP1 PYM1 QNG1 QPCT QTGAL QTRT1 R3HDM4 RAB20 RAB26 RAB29 RAB33A RAB35 RAB37 RAB39B RAB3B RAB3D RAB3IL1 RAB8A RABGGTB RABL2B RAC2 RAC3 RADX RALYL RAMP1 RAMP3 RAP2B RAP2C RAPH1 RASD2 RASL10A RASL10B RASL11A RASSF4 RBBP5 RBMX2 RBP1 RBP4 RBP7 RCAN3 RCC1 RCCD1 RCE1 RCN1 RCSD1 RCVRN RD3 RECQL REEP5 REEP6 RELL2 RENBP RESP18 RETREG3 REXO5 RFNG RFXANK RGR RGS16 RGS4 RGS6 RGS7BP RGS8 RHBDD3 RHNO1 RHOBTB2 RIBC1 RIDA RIMKLA RIMS3 RIMS4 RINT1 RIT2 RITA1 RNF112 RNF126 RNF14 RNF152 RNF181 RNF182 RNF185 RNF2 RNF208 RNF217 RNLS ROBO2 ROPN1L RPA2 RPE65 RPL22L1 RPL26 RPP25 RPP25L RPS23 RPS6KL1 RPTN RRAS RRP9 RRS1 RSAD2 RSPO2 RTBDN RTL5 RTL6 RTP5 RUNDC3A RXYLT1 S100A10 S100A12 S100A13 S100A4 SAC3D1 SACK1H SAMD15 SAMTOR SAP30 SATB2 SAYSD1 SCAMP2 SCAND1 SCARA5 SCG5 SCN1B SCO1 SCUBE1 SCUBE2 SDC4 SDF2 SDHAF4 SDHD SDSL SEC14L2 SEC22B SEC61B SEC61G SELENOS SEMA4A SENP3 SEPHS2 SEPSECS SERP2 SERTAD1 SERTAD3 SERTAD4 SF3B5 SH2B2 SH2D5 SH3BGRL3 SHC3 SHISA6 SHISA9 SHISAL1 SHKBP1 SHMT2 SIAH2 SIGIRR SIGLEC8 SIL1 SIRT6 SIX1 SIX4 SIX5 SKA2 SLA SLC10A3 SLC10A7 SLC13A5 SLC16A10 SLC16A14 SLC16A5 SLC17A6 SLC17A7 SLC17A9 SLC18A1 SLC18A2 SLC1A6 SLC22A3 SLC25A11 SLC25A24 SLC25A27 SLC25A29 SLC25A43 SLC25A51 SLC29A3 SLC29A4 SLC2A10 SLC2A11 SLC2A4RG SLC2A9 SLC32A1 SLC33A2 SLC35A2 SLC35A4 SLC35C1 SLC35D2 SLC35F2 SLC35F3 SLC35G6 SLC37A1 SLC38A11 SLC38A5 SLC39A13 SLC39A3 SLC45A1 SLC45A3 SLC46A1 SLC47A2 SLC48A1 SLC4A10 SLC5A10 SLC5A4 SLC5A5 SLC5A6 SLC5A7 SLC60A1 SLC66A1 SLC67A1 SLC6A20 SLC7A10 SLC7A6OS SLC7A7 SLC7A8 SLC8B1 SLC9A1 SLC9A5 SLC9A7 SLITRK4 SLX4IP SMIM12 SMIM17 SMIM20 SMOC2 SMS SMTNL1 SMUG1 SMYD2 SNAPC1 SNAPC2 SNCG SNF8 SNN SNRNP25 SNRPF SNRPG SNTB1 SNTB2 SNU13 SNX10 SNX11 SOCS2 SOX18 SOX21 SP140 SPACA9 SPACDR SPAG1 SPATA18 SPATA2 SPATA2L SPATA31C2 SPATC1 SPATC1L SPDYE3 SPINDOC SPINT2 SPMIP6 SPON2 SPR SPSB1 SRBD1 SRCAP SRD5A1 SSC4D SSNA1 SSPN SSR2 SSR4 SST SSTR1 SSTR2 SSUH2 ST3GAL1 ST3GAL2 ST6GAL2 ST7L ST8SIA5 STAC2 STARD3 STARD4 STAT4 STC1 STC2 STK16 STK32B STK35 STKLD1 STOML2 STOX1 STPG1 STRIP2 STUB1 STYX SULT1A1 SULT4A1 SUMF1 SUSD2 SUSD5 SYN1 SYNDIG1 SYNDIG1L SYNGAP1 SYNGR1 SYNPR SYT13 SYT3 SYT5 SYTL5 TADA1 TAF11 TAF12 TAF5L TBC1D10A TBC1D24 TBKBP1 TBPL1 TBX15 TC2N TCTN3 TDRD5 TEAD3 TECTA TEF TFAP2B TFB1M TFPI2 TGDS TGFB1I1 TGFB3 TGIF1 THAP11 THAP7 THG1L THOC6 TIGD5 TIGD6 TIMM10 TIMM17B TIMM21 TIMM29 TIMP4 TK2 TKFC TLCD3A TLCD3B TLCD5 TLR7 TM2D2 TM2D3 TM4SF18 TMC4 TMED1 TMED3 TMEM101 TMEM11 TMEM115 TMEM119 TMEM121 TMEM125 TMEM126A TMEM128 TMEM129 TMEM143 TMEM147 TMEM14C TMEM161B TMEM164 TMEM167A TMEM178A TMEM178B TMEM185B TMEM192 TMEM198 TMEM200C TMEM203 TMEM205 TMEM208 TMEM222 TMEM223 TMEM229A TMEM256 TMEM268 TMEM278 TMEM41A TMEM43 TMEM59L TMEM63C TMEM64 TMEM65 TMEM88 TMEM9B TMPPE TMUB2 TNFRSF10A TNIP2 TOE1 TOMM40 TOP1MT TOR1A TP53RK TP73 TPD52L1 TPH1 TPRKB TRAF2 TRAF4 TRAPPC2L TRAPPC4 TRAPPC6B TREH TRIM21 TRIM52 TRMT10C TRNP1 TRPC4 TRPC5 TRPC7 TSLIG3C TSPAN11 TSPAN17 TSSC4 TTBK1 TTC39C TTC9B TTI2 TTLL9 TUBG1 TUBGCP4 TULP3 TUT1 TVP23B TXNRD2 TYMP TYW1B UBAC2 UBALD1 UBAP1L UBE2I UBE2L6 UBE2QL1 UBE2V2 UBL4A UMAD1 UNC119B UNC93B1 UQCC1 UQCRHL UQCRQ URM1 USHBP1 USP27X USP43 VAMP8 VASN VCF2 VEGFD VILL VIPR1 VPS4A VPS9D1 VSIG4 VSNL1 VSTM2A VSTM2B VSTM4 VTI1B VWA7 VWC2 WAS WDR46 WDR55 WFDC1 WIPI1 WNT16 WNT2B WNT4 WRAP53 XIRP1 XTBD1 XYLT2 YARS2 YDJC YIF1A YIPF1 YIPF2 YIPF5 YPEL5 ZBBX ZBTB2 ZBTB7C ZC3H10 ZC3H8 ZC3HC1 ZCCHC12 ZCCHC4 ZDHHC12 ZFAND2A ZFP82 ZFP91 ZFTRAF1 ZIC5 ZKSCAN3 ZKSCAN4 ZMYND10 ZNF180 ZNF182 ZNF213 ZNF219 ZNF229 ZNF232 ZNF260 ZNF317 ZNF319 ZNF32 ZNF322 ZNF335 ZNF337 ZNF354C ZNF366 ZNF385B ZNF418 ZNF425 ZNF428 ZNF432 ZNF440 ZNF441 ZNF444 ZNF485 ZNF490 ZNF548 ZNF557 ZNF570 ZNF571 ZNF575 ZNF577 ZNF581 ZNF585A ZNF597 ZNF618 ZNF622 ZNF624 ZNF628 ZNF629 ZNF639 ZNF667 ZNF672 ZNF675 ZNF683 ZNF688 ZNF71 ZNF736 ZNF746 ZNF764 ZNF77 ZNF771 ZNF772 ZNF775 ZNF787 ZNF79 ZNF804A ZNF805 ZNF821 ZNF839 ZNF880 ZNG1A ZNHIT3 ZP1 ZSCAN1 ZSWIM1 ZSWIM7 ZWINT ZXDA

Column: Table_1.XLSX-Table_2-Unnamed_1
Caption: Bioconductor package in R software. The datasets were analyzed individually and identified the DEGs (**Supplementary Tables S1**)  Click here for additional data file
Genes (467): A2ML1 ABCA12 ABCC3 ABHD12 ABHD8 ACAN ACE ACOX3 ACP4 ACP7 ADAM29 ADAM8 ADAMTS16 ADCY10 ADCY4 ADCY9 ADGRE1 ADGRG3 ADIPOR1 AFDN AGBL2 AGBL3 ALG6 ALKBH2 ALOX12 ALOX12B ALOXE3 ANKRD65 ANKZF1 ANPEP ANXA1 AOC1 AP4M1 APEX1 APOBR AQP7 ARHGAP27 ARHGEF10 ARHGEF15 ARHGEF28 ARID3B ARMH4 ASB10 ASTE1 ATAD3B ATP8B1 AZGP1 B4GALNT3 BAIAP2 BCL2L2 BEAN1 BKGD BPNT1 BTNL3 BUB1 C10orf71 C10orf90 C1orf116 C1orf94 C4BPA C5 C6orf132 CA12 CABLES2 CACTIN CARD11 CARD9 CASP9 CCDC15 CCDC158 CCL4L2 CCNO CCR2 CD1B CD300LF CDCA8 CDH12 CDKN1A CDKN3 CEACAM16 CENPE CENPF CEP164 CEP295 CEP72 CFLAR CFTR CHAC2 CHEK1 CLCA1 CLIC2 CNFN CNMD CNNM4 CNST CNTRL COL20A1 CR1 CRNN CRYBG1 CSN1S1 CSRP3 CTAGE6 CTDP1 CXCL8 CYP27B1 CYP2D6 CYREN CYTIP DDB2 DENND2C DENND2D DGAT1 DGAT2L6 DGLUCY DIAPH2 DIO1 DNAI1 DNAJB5 DOCK6 DPEP2 DSG1 DSP DUSP4 DZIP1L EBF3 ECM1 EID3 EIF1AD ELL ELMOD2 EMILIN3 EMP1 ENGASE EPHA2 EPN3 EPS8L2 EREG ERN1 ERVW-1 ESYT3 ETV2 EVPL EXT1 F10 F11 FAM76B FANCA FANCE FBXL18 FBXO45 FCHSD1 FGD2 FGF7 FHIP1B FIGNL1 FKBP1C FLCN FLG2 FLT3 FOXP3 FPR1 FREM3 GADL1 GAS7 GATAD2A GEN1 GGTLC2 GLB1L2 GOLGA8T GPR3 GRM2 GSDMA GTPBP2 H4C6 HAAO HAL HCAR2 HECA HGF HK2 HKDC1 HLA-DRB5 HOXB3 HRNR IDUA IFFO2 IGFBP3 IGSF22 IHO1 IL1RN IL3RA ING1 IRAG2 ISM2 ITGAM ITGAX ITPR3 JHY JUP KCNJ2 KIF11 KIF17 KIRREL2 KLHL21 KLHL36 KLHL6 KLRD1 KNL1 KPLCE KRT14 KRT17 KRT19 KRT23 KRT6A KRT7 KRT8 KRT80 KXD1 LAD1 LAMC2 LBX1 LCE1A LCE1C LCE2B LILRB1 LILRB3 LIPC LIPF LIPG LLGL2 LMNB1 LOXL4 LPIN3 LRRN4 LRRTM3 MAP3K9 MAPKBP1 MBNL3 MBOAT1 MCOLN3 MEI1 MEP1B METRNL MKI67 MORC2 MOXD1 MPL MRC1 MRM1 MRPL37 MS4A14 MTHFSD MTTP MUC20 MUC5B MXD1 MYBPC3 MYH3 MYH6 MYH7 MYLK3 MYO15A NEB NEU2 NIBAN2 NLN NLRC5 NMB NPHS1 NUTM2F OASL OCM2 OR2A5 OR4D5 OR4D9 OR52R1 OR5D14 OSBPL10 OSGEPL1 OSM PAN2 PARP11 PARPBP PARVG PATE1 PCDHGA8 PCID2 PDE1B PDE6C PDLIM2 PEAK3 PGLYRP2 PIGR PIK3CG PKN3 PKP3 PLA2G12A PLEK PLEKHG2 PLEKHG6 PLK3 PLPP5 PM20D1 PMFBP1 PMS2 PNKP PNPLA7 PNPT1 POLE4 PP2D1 PPARD PPARG PPEF2 PPIF PPL PRAMEF14 PRB2 PROM2 PRSS8 PSAPL1 PTAFR PTPRE RASAL3 RASSF5 RBM14 RBM44 RELT RFX8 RGPD3 RGS14 RHBDF2 RMND5A ROR2 ROS1 RTN4IP1 SAGE1 SAXO5 SBK1 SBSN SCN11A SCNN1A SCYL3 SEC31B SELENOO SERINC2 SERPINA1 SERPINB12 SERPINB4 SERPINE1 SFN SGO2 SH2D4A SHFL SHOC1 SIK1 SLC12A1 SLC17A2 SLFN13 SLITRK5 SMN2 SMYD5 SOAT2 SPAG5 SPNS2 SPRR2G ST6GALNAC1 ST8SIA3 STAB2 STARD9 STK10 STK17A STK24 STK31 STK32C STK4 TACSTD2 TAGAP TAPBPL TBC1D7 TBC1D8B TCHHL1 TEAD1 TERT TFAP2A TGFB2 THAP8 THEMIS2 TIA1 TIAM1 TINAG TMEM139 TMEM225 TMEM255B TMEM40 TMEM72 TMEM79 TMPRSS11E TMPRSS13 TMPRSS6 TNFAIP3 TNFRSF12A TNN TOPBP1 TRAF3IP3 TRIM25 TRMT5 TRMT6 TRMT61A TRPM4 TRPV1 TRPV3 TSC22D2 TTC14 TTC31 TTC34 TTC7A TTC9 TTLL2 TTN TYW5 UCP1 UNC13D UPP1 UQCC5 USH1C USP2 USP50 VAV3 VEPH1 VWCE WDFY4 WDHD1 WDR53 WDR62 WNK4 XKR4 XKRX XYLT1 YAE1 YTHDF3 ZACN ZBED4 ZBTB48 ZDHHC16 ZMYND15 ZNF133 ZNF181 ZNF343 ZNF354A ZNF37A ZNF385D ZNF433 ZNF488 ZNF516 ZNF526 ZNF552 ZNF559 ZNF587B ZNF646 ZNF653 ZNF658 ZNF732 ZNF780A ZNF792 ZNF850 ZSCAN30

Column: Table_1.XLSX-Table_2-Unnamed_2
Caption: Bioconductor package in R software. The datasets were analyzed individually and identified the DEGs (**Supplementary Tables S1**)  Click here for additional data file
Genes (106): ABCA12 ACOT1 ANOS1 AOC1 ARFGEF3 BCAR1 BHLHA15 BOLL BTNL3 C3orf70 C4BPA CABP1 CADM2 CALB2 CCL2 CD177 CD8B2 CDC25A CENPA CFH CHRFAM7A CHRNA5 CLCN1 CLDN6 COL5A1 CRYGN DIPK2B EBF3 EREG FAM3B FAM9C GATD3 GJB4 GLDC GRIK3 H2BC14 HBZ HEPH HESX1 HLA-G IFI27 IFI44L IL18RAP INSC INSYN2A ISG15 JCHAIN KCNMA1 KCNQ3 KIAA1217 KIR2DS4 KRT1 KRT77 KRT79 KRT80 KRT86 LDHC LGALS9B LGALS9C LOC102724560 MAP7D2 MET MIXL1 MRGPRE MYO16 NEBL NOTCH2NLA NRG1 OSTN PLA2G2C PLA2G2F PRRG1 PRSS35 PTGFR PWP2 PXDN RGPD2 RHD ROBO1 RUMY4 S100B SAPCD2 SCN2B SDC1 SIGLEC1 SLC2A14 SLC44A3 SLC4A10 SLIT3 ST18 STXBP5L SYCE3 TACSTD2 TDRD15 TEAD1 TGM3 TMEM176A TMEM176B TMEM198 TUBB2A TWIST2 UNC5B UTS2 ZMAT4 ZNF556 ZNF727

Column: Table_1.XLSX-Table_2-Unnamed_5
Caption: Bioconductor package in R software. The datasets were analyzed individually and identified the DEGs (**Supplementary Tables S1**)  Click here for additional data file
Genes (1999): AAGAB AASDHPPT ABCA3 ABHD10 ABHD13 ABI1 ABI3 ACADM ACCS ACKR2 ACOT8 ACRBP ACSL4 ACSS1 ACTR10 ACTR3 ADA ADA2 ADAM10 ADAM12 ADAP1 ADAP2 ADAT2 ADD1 ADGRE1 ADH6 ADK ADRM1 AFAP1 AFF1 AFF3 AGBL3 AGFG1 AGK AHCYL1 AHNAK AIDA AK3 AKAP1 AKAP10 AKAP19 AKR1C2 ALDH1A1 ALDH1A2 ALDOA ALG10 AMD1 AMFR AMIGO2 AMN1 ANAPC13 ANAPC16 ANAPC5 ANGEL2 ANGPT1 ANGPT4 ANK1 ANKDD1B ANKRD10 ANKRD26 ANKRD28 ANKRD29 ANKRD44 ANXA2 ANXA3 AP1G1 AP1M1 AP2B1 AP3D1 AP4E1 AP4S1 AP5M1 APOBEC3A APOBEC3G ARB2A ARF3 ARF4 ARF6 ARFRP1 ARHGAP17 ARHGAP25 ARHGAP27 ARHGAP30 ARHGAP5 ARHGAP9 ARHGDIB ARHGEF26 ARHGEF39 ARID1A ARID2 ARID4A ARID4B ARID5A ARK2N ARL14EP ARL15 ARL4C ARL5A ARL6IP5 ARL6IP6 ARL8B ARLN ARMC3 ARMC8 ARMCX1 ARMCX3 ARMCX4 ARMCX5-GPRASP2 ARPC3 ARPC5 ARPP19 ARRDC3 ARRDC4 ASCC2 ASCC3 ASF1A ASH2L ASPHD2 ASRGL1 ATAD2B ATF2 ATG4A ATG4C ATG5 ATL1 ATOSB ATP10B ATP13A4 ATP13A5 ATP2A3 ATP2B1 ATP5PF ATP6V0A1 ATP6V1C1 ATP6V1E1 ATRAID ATRX ATXN1 ATXN7L3 ATXN7L3B AUP1 AURKAIP1 AVPR1A AZIN1 B3GNT2 BAALC BABAM1 BAG4 BAG5 BANK1 BAZ2B BCAP31 BCKDK BCLAF1 BDNF BEND2 BEST2 BET1 BEX4 BICD1 BICD2 BIRC3 BIVM BLK BLNK BLOC1S5 BLZF1 BMP6 BNIP2 BNIP3 BNIP3L BORCS6 BPIFB3 BPNT2 BRD3 BRD9 BRK1 BROX BRWD1 BSG BTBD7 BTN2A2 BTN3A2 BTRC BUD13 BUD31 BZW1 C10orf88 C11orf24 C11orf58 C11orf87 C16orf54 C17orf58 C18orf32 C18orf54 C1GALT1 C1orf116 C1orf52 C1orf87 C5orf15 C6orf120 C6orf62 CA11 CA2 CAAP1 CAB39 CABP5 CALCOCO2 CALHM2 CALM1 CALM2 CALM3 CALR CAMTA2 CAND1 CANX CAPN7 CAPSL CAPZA2 CAPZB CARD10 CARD8 CARD9 CARF CASC3 CASP1 CASP8AP2 CAST CATSPERB CAVIN2 CBFB CBR4 CBX3 CCAR1 CCDC112 CCDC121 CCDC122 CCDC142 CCDC146 CCDC148 CCDC175 CCDC18 CCDC28B CCDC30 CCDC50 CCDC7 CCDC82 CCDC88A CCDC88C CCDC90B CCDC91 CCL18 CCL3 CCL3L1 CCL4 CCND1 CCNJL CCP110 CCT2 CCT8 CD160 CD164 CD22 CD226 CD2AP CD300A CD300H CD40 CD44 CD47 CD52 CD6 CD74 CD79A CDC27 CDC42EP3 CDC42SE2 CDC73 CDH20 CDIPT CDK12 CDK16 CDK17 CDK2 CDK2AP1 CDKN2AIP CDKN2C CDR2 CDR2L CDS2 CDV3 CDYL CEBPZ CEMIP CENPK CENPP CENPQ CENPU CEP128 CEP162 CEP290 CEP350 CEP85L CETN2 CETN3 CFAP161 CFAP298-TCP10L CGGBP1 CGRRF1 CHADL CHD9 CHIC1 CHMP1B CHP1 CHRM3 CHRNB1 CHSY1 CHURC1 CIB1 CIZ1 CKAP2 CKAP5 CLDN16 CLDN5 CLEC1B CLEC7A CLEC9A CLIC3 CLIC4 CLINT1 CLMN CLTA CMPK1 CMTM2 CMTM6 CMTR2 CNOT10 CNOT2 CNST CNTLN CNTN4 COA1 COG1 COG6 COL25A1 COL4A1 COL4A2 COMMD10 COPB1 COPS2 COPS8 COPZ1 COQ10B COQ2 COQ4 COQ8A CORO1B CPAMD8 CPEB4 CPNE4 CPPED1 CR1 CREB1 CRK CRKL CRLF3 CROT CSDE1 CSGALNACT2 CSNK1G2 CSPP1 CST3 CSTPP1 CTCF CTDSP2 CTNNA3 CTNNAL1 CTNNBIP1 CTNNBL1 CTNND2 CTNS CTSS CUL2 CUL5 CUX1 CWC15 CX3CR1 CXCL5 CXCL6 CXCL8 CXCR2 CXXC4 CXXC5 CYB561A3 CYB5R4 CYCS CYP11A1 CYP3A5 CYREN CYTH3 CYTH4 CYTIP DACH1 DAPK2 DAPP1 DAZAP2 DBX2 DCAF11 DCAF7 DCAF8 DCK DCLRE1A DCPH1 DCSTAMP DCT DCTD DCTN2 DCTN4 DDAH1 DDX21 DDX41 DEK DENND10 DENND11 DENND2C DENND6A DEPDC1 DEPDC5 DGKD DGKZ DHRS3 DIAPH1 DLD DLK1 DLST DMAC2L DNAAF3 DNAH10 DNAI4 DNAJA1 DNAJB12 DNAJB14 DNAJB6 DNAJB9 DNAJC2 DNAJC3 DNAJC4 DNAL4 DNASE1L3 DNM1L DNM3 DNMT3B DOCK11 DOCK8 DPY19L2 DPYD DR1 DSEL DTWD1 DUOXA1 DUS3L DUSP14 DUSP19 DUSP3 DUSP6 DYM DYNC1LI1 DYTN E2F3 EDEM1 EDEM2 EEF1A1 EEF1AKMT2 EEF2 EFEMP2 EFHC2 EFHD2 EFNA5 EFNB1 EFTUD2 EGLN3 EID1 EIF3E EIF3G EIF3J EIF3M EIF4E EIF4E3 EIF4ENIF1 EIF4G2 EIF5A ELF1 ELK1 ELMOD2 ELMOD3 ELOVL7 EMC2 EMD ENKUR ENO1 ENTHD1 ENTPD4 ENTREP3 EPB41L4A EPHX2 EPS15L1 ERBIN ERC2 ERCC6L2 ERN1 ERP29 ESCO1 ESD ESYT1 ETAA1 ETFA ETFB ETFRF1 ETNK1 ETS1 ETS2 EVA1A EXOC5 EXOC6 EZH2 F2R FADS2 FAM107B FAM168B FAM177A1 FAM187B FAM216A FAM222B FAM227B FAM241A FAM24B FAM3A FAM50B FAM81B FAM8A1 FAM9C FANCF FANCI FANCL FAR1 FASTKD5 FBXL5 FBXO11 FBXO3 FBXW11 FCGR3A FCGR3B FCHO2 FCMR FCRL6 FER FFAR3 FGD3 FGF13 FHIP1B FHL1 FIP1L1 FKBP1A FKBP1B FLI1 FLII FLOT2 FMR1 FNBP1 FNTA FOXN2 FOXP1 FPGT FRA10AC1 FRMD3 FSTL4 FTO FXR2 FXYD5 FYTTD1 G3BP2 G6PD GABRD GADD45A GALNT10 GALR1 GAPDH GAS2L1 GATA3 GATAD2A GATAD2B GATM GBP1 GBP2 GCC2 GCNT1 GCSAM GDE1 GDI2 GDPD1 GET1 GGA1 GGNBP2 GGT1 GGTA1 GID8 GIMAP1 GIMAP2 GIMAP4 GIMAP7 GINM1 GIPC1 GIPC3 GJA4 GLB1 GLOD4 GLRX3 GLRX5 GLYATL1 GLYATL2 GMCL1 GMFB GNAI2 GNAI3 GNAO1 GNAS GNAZ GNB1 GNB2 GNG2 GNGT1 GNGT2 GNL3L GNPDA2 GNPTG GOLGA2 GOLT1B GORASP2 GPA33 GPATCH11 GPBP1 GPBP1L1 GPCPD1 GPD1L GPD2 GPR137 GPR174 GPR18 GPR180 GPR55 GPR88 GRAMD1A GRB14 GRHL1 GRK5 GRTP1 GSR GSTA1 GSTA2 GSTM4 GSTO1 GTF2A1 GTF2A2 GTF2F1 GTF3A GTPBP1 GTPBP2 GUCD1 GUF1 GUSB GZMA GZMB H1-0 H2AC11 H2AC13 H2AC6 H2AJ H2BC15 H2BC3 H2BC7 H2BC9 H3-3B H3-5 H3C10 HACD4 HACE1 HADH HADHA HADHB HAPSTR1 HAT1 HAUS6 HCFC1 HCK HDAC3 HDAC6 HDAC9 HDGF HDGFL2 HDLBP HEATR6 HEATR9 HECTD4 HELZ HEMGN HERC2 HERC4 HGD HGSNAT HHEX HIGD1A HIKESHI HINT3 HIPK2 HIPK3 HLA-B HLA-DMA HLA-DOA HLA-DQA1 HLA-DQB1 HLA-DRA HMGA1 HMGB1 HMGN4 HMOX1 HNRNPA1 HNRNPA3 HNRNPAB HNRNPF HNRNPH1 HNRNPH2 HNRNPH3 HNRNPK HNRNPLL HNRNPR HNRNPU HNRNPUL1 HPS1 HS2ST1 HSD17B4 HSP90AA1 HSPA14 HSPH1 HTATIP2 HTR2A HUS1 HYAL2 HYDIN ICAM1 IDH3A IDH3G IDI1 IFI16 IFIT2 IFIT3 IFIT5 IFNAR1 IFT25 IFT70A IFT74 IFT88 IGBP1 IGF2BP2 IGF2BP3 IKBIP IKZF5 IL10RA IL13RA1 IL16 IL20RA IL21R IL25 IL6R IL7 IL7R ILRUN IMPA1 INAFM1 INF2 ING1 ING3 ING4 INIP INPP5F INSIG1 INSIG2 INTS15 INTS8 IQCE IQGAP2 IQUB IRAG1 IRAG2 IRAK3 IRAK4 IRF2 IRF8 ISCU ITGAM ITGB1BP1 ITGB3 ITGB3BP ITPR1 ITPR2 ITPRID2 ITSN2 IVNS1ABP JAG1 JAK2 JAM2 JAML JKAMP JRKL JTB KALRN KARS1 KBTBD12 KBTBD2 KBTBD4 KCNA3 KCNAB2 KCND3 KCTD18 KDELR1 KDELR2 KDM2A KDM4B KDM5A KDM6A KHNYN KIDINS220 KIF2A KIF3C KIF5B KIFAP3 KIN KIRREL1 KLF10 KLF11 KLF6 KLHDC1 KLHL24 KLHL28 KLHL33 KLHL7 KLHL8 KLLN KLRB1 KLRD1 KMO KMT2E KNL1 KPNA5 KRAS KRIT1 KRT18 KRT23 KRTAP29-1 KTN1 L3MBTL2 LAMTOR1 LARP1B LBR LCA5 LCK LCP1 LDHB LEPR LGALS2 LGALS3 LGALS9C LGALSL LGMN LILRA1 LILRA4 LIMS1 LIN54 LIN7C LITAF LMAN2 LMBR1 LNX2 LOC102724971 LOXHD1 LPAR1 LPAR4 LPAR5 LRIF1 LRP10 LRP12 LRRC8B LRRC8C LRRC8D LRRCC1 LRRFIP1 LRRK2 LRTM1 LSM10 LSM12 LSP1 LTA LUC7L2 LURAP1L LY6G6F-LY6G6D LY86 LYN LYPLAL1 LYRM1 LYRM9 LYSMD3 MACF1 MACROD2 MAEL MAFB MAGI3 MAGIX MAGOHB MAN1A1 MAN1A2 MAN2A1 MANEA MAP1A MAP1LC3B MAP2K1 MAP3K1 MAP3K6 MAP3K7CL MAP3K8 MAP4K2 MAP4K5 MAPK10 MAPK1IP1L MARCHF2 MAT2B MAVS MAX MBD1 MBD4 MBD5 MBIP MBNL1 MBNL2 MBP MBTD1 MCC MCEMP1 MCL1 MCM6 MCTP1 MCUB MCUR1 MDGA2 MDM2 MECP2 MED10 MED16 MED28 MED4 MEIS1 MEPCE MESD MEST METAP1 METTL8 METTL9 MFAP3L MFF MFN1 MFNG MFSD1 MGLL MGRN1 MIA2 MIB2 MIDEAS MIER1 MIER3 MILR1 MINDY2 MINDY3 MINPP1 MITF MKKS MKRN1 MLH3 MLLT3 MMD MNDA MOB1A MOB2 MOB3C MOB4 MORC1 MORC3 MPEG1 MPHOSPH9 MPIG6B MPPED2 MRE11 MRS2 MS4A1 MSANTD3-TMEFF1 MSL2 MT-ATP8 MT-CO3 MTERF2 MTM1 MTMR10 MTMR12 MTMR3 MTPN MTREX MTURN MX1 MXD1 MXD4 MYCBP MYCL MYD88 MYEOV MYH9 MYLK MYO10 MYO18A MYO1G MYO3B MZT1 N4BP2L1 NAA40 NAA50 NAB1 NABP1 NADK NADK2 NAE1 NAMPT NAP1L1 NAP1L5 NAPB NARS1 NBAS NBEAL2 NBN NBR1 NCALD NCBP2 NCBP2L NCK2 NCKIPSD NCOA2 NCOA3 NCOA4 NCOR1 NCOR2 NDRG4 NDUFA5 NDUFS7 NECAP2 NEDD1 NEDD4L NEK7 NEMF NEMP2 NENF NET1 NEURL1 NEURL3 NEXN NFAT5 NFATC1 NFATC2 NFE2L2 NFE2L3 NFIB NFYB NFYC NIBAN3 NKAPD1 NKIRAS2 NLGN1 NLRC3 NLRC5 NLRP1 NMD3 NMI NMNAT3 NMRK1 NOL4L NOL8 NOMO1 NOMO2 NPAT NPPA NPRL3 NPTN NR3C1 NREP NRM NSD2 NSMCE3 NSUN6 NT5C3A NT5M NUCB1 NUDC NUDT19 NUDT21 NUDT3 NUMB NXPH3 NXT2 ODF2L OFD1 OGA OGFRL1 OPA1 OPHN1 OPTN OR10AC1 OR11L1 OR2AJ1 OR2M3 OR2T10 OR4D1 ORAI2 ORAI3 OSBPL8 OSGIN2 OSTF1 OTUB1 OTUD3 OTUD4 OTUD5 OTUD6B OTULIN OTULINL OVCH1 OXER1 OXR1 P2RX1 P2RY1 P2RY10 P2RY12 P2RY13 P4HTM PABPC1 PABPN1 PACC1 PAIP2 PAN3 PANX1 PAOX PAPSS2 PARD3B PARK7 PARPBP PAX5 PBRM1 PBX1 PBXIP1 PCBP1 PCGF5 PCGF6 PCMTD1 PCNP PCSK6 PDCD10 PDE1A PDE2A PDE3A PDE4D PDE5A PDE6H PDHB PDK1 PDP1 PDS5B PDZK1IP1 PELI1 PEX19 PFKM PGAM1 PGK1 PGM2L1 PGM5 PGRMC1 PHEX PHF10 PHF20 PHIP PHTF2 PI4K2B PI4KA PI4KB PIAS1 PIBF1 PID1 PIGC PIGS PIH1D1 PIK3AP1 PIK3C3 PIK3CG PIK3R1 PIN1 PIP4K2A PIP4P2 PKIB PKIG PKN2 PLAG1 PLCH1 PLCL1 PLD4 PLEKHA3 PLEKHJ1 PLEKHO2 PLOD1 PLP1 PLSCR1 PLXNA2 PM20D2 PMAIP1 PMM1 PNKP PNOC PNRC2 POC1B POC5 POGK POLE3 POLK POLL POLR2B POLR2C POLR2E POLR2M POLR3G POLR3GL POMP POPDC2 POT1 PPCS PPDPF PPFIA1 PPIB PPIL4 PPM1B PPM1M PPM1N PPP1CC PPP1R11 PPP1R12A PPP1R16B PPP1R2 PPP1R3F PPP1R8 PPP2R2D PPP2R3C PPP2R5A PPP4R3A PPP4R3B PPP6C PPP6R3 PRDM10 PRDM15 PRF1 PRIMPOL PRKAA1 PRKACA PRKACB PRKAR1A PRKAR1B PRKAR2B PRKCA PRKCB PRKCQ PRKD3 PRKRIP1 PRMT2 PRMT3 PRNP PROSER2 PRPF39 PRPSAP1 PRR7 PRRC2A PRRC2C PRRT2 PSAP PSIP1 PSMA3 PSMB1 PSMB3 PSMB7 PSMC5 PSMD11 PSMD13 PSMD6 PSMD8 PSME4 PTCD3 PTCRA PTDSS2 PTEN PTGES3 PTGES3L PTGS2 PTK7 PTOV1 PTPA PTPN1 PTPN11 PTPN12 PTPN18 PTPN2 PTPRC PTPRS PURA PUS10 PWWP2A PYGO2 PYHIN1 QNG1 QRSL1 RAB10 RAB11A RAB18 RAB1B RAB21 RAB27B RAB29 RAB30 RAB32 RAB3C RAB5A RAB5C RAB6A RAB8B RABL3 RAC1 RACK1 RALY RAP1A RAP1B RAP2A RAP2B RAPGEF1 RAPGEF5 RARS2 RASGRP1 RASSF1 RASSF2 RASSF5 RBM12B RBM39 RBM4 RBM41 RBM5 RBMX RBMXL1 RBPJ RC3H1 RCHY1 RDH11 RELA RER1 REST RET RETREG1 RETREG2 RFC1 RFC2 RFX5 RGS10 RGS16 RGS18 RGS2 RGS3 RGS9 RHBDD1 RHOA RHOT1 RIF1 RIGI RILPL1 RIMKLB RIMOC1 RIOK3 RIPK2 RIPK3 RIT1 RMI1 RMND5A RNASEK RNF10 RNF11 RNF13 RNF138 RNF168 RNF19A RNF216 RNF24 RNF38 RNF5 RNF6 RNFT1 RO60 ROCK1 ROCK2 RP2 RPA1 RPAP3 RPIA RPL21 RPL28 RPL4 RPN1 RPS3A RPS6KA1 RRAGA RRN3 RSF1 RSL1D1 RSPH1 RSPH9 RTCA RTF2 RTL8C RTN2 RTRAF RUFY1 RUFY2 RUNX1 RUSC1 RYBP S1PR5 SACM1L SAFB2 SAMD3 SAMD9 SAMHD1 SAMSN1 SAMTOR SAPCD2 SARAF SASH3 SAV1 SAXO6 SC5D SCAF11 SCAMP1 SCAMP2 SCAND1 SCFD1 SCFD2 SCIMP SCLT1 SCRN3 SDC4 SDCBP SDCBP2 SDHAF2 SDHC SEC22A SEC22C SEC31A SEC62 SEC63 SECISBP2L SELENOI SELENOK SELL SELP SEM1 SENP7 SEPHS1 SEPTIN6 SEPTIN7 SERP1 SERPINB1 SERPINB8 SERPINB9 SERPINI1 SESTD1 SET SETD2 SETX SF1 SGMS1 SH2D1B SH2D3C SH3BGRL SH3BGRL2 SHARPIN SHC4 SHFL SHISA5 SHOC2 SIAE SIGLEC12 SIGLEC6 SIRAL1 SIRT3 SKA3 SKAP2 SLA SLA2 SLAIN2 SLBP SLC18A2 SLC25A3 SLC25A30 SLC25A36 SLC25A43 SLC29A3 SLC2A3 SLC2A6 SLC30A7 SLC35A4 SLC35B3 SLC35D2 SLC35G1 SLC38A12 SLC38A2 SLC39A4 SLC40A1 SLC48A1 SLC50A1 SLC7A7 SLC9A6 SLC9A9 SLF1 SLFN14 SLK SLMAP SLTM SLU7 SMAD1 SMAP1 SMARCA5 SMARCE1 SMC4 SMC5 SMCHD1 SMIM15 SMIM3 SMIM36 SMNDC1 SMS SMYD4 SNAP23 SNRK SNRNP27 SNRNP35 SNRNP48 SNRPD3 SNRPN SNTB1 SNU13 SNW1 SNX1 SNX29 SNX4 SNX6 SON SP140 SP3 SPANXN4 SPC25 SPCS1 SPECC1 SPEN SPIB SPIN2A SPON2 SPOP SPPL3 SPTAN1 SPX SQOR SRCAP SRP14 SRP9 SRSF1 SRSF10 SRSF3 SRSF5 SRSF6 SRSF9 SS18 SSB SSBP2 SSBP3 SSR1 SSR2 SSR3 SSX2IP ST3GAL6 ST8SIA4 ST8SIA6 STAG1 STAM STAU2 STK17A STK17B STK26 STK39 STK4 STOML2 STON1 STRAP STRBP STRIP2 STX11 STX4 STXBP3 STYX SUCNR1 SUDS3 SUMF1 SUMF2 SUMO3 SURF6 SUSD6 SVIP SWI5 SWT1 SYAP1 SYF2 SYPL1 SYT11 SZRD1 TACC1 TAF2 TAF5L TALDO1 TANK TAPT1 TAS2R14 TASL TASOR2 TATDN1 TBC1D1 TBC1D12 TBC1D13 TBC1D15 TBC1D20 TBC1D23 TBC1D5 TBC1D7 TBC1D9B TBCEL TBL1XR1 TBX21 TC2N TCEA1 TCEAL3 TCF19 TCF25 TCL1A TCTA TDRP TECTA TENT5C TFPI2 TG TGDS TGFB1 TGFB1I1 TGFBR2 THAP12 THAP5 THAP6 THBD THRAP3 THRB THUMPD1 THUMPD3 TIFA TIGIT TIMMDC1 TIPE1 TLK1 TLK2 TLR1 TLR5 TM2D2 TM2D3 TM4SF18 TM6SF1 TM9SF4 TMBIM6 TMCC2 TMED4 TMED5 TMED7 TMED8 TMEM107 TMEM109 TMEM123 TMEM14B TMEM163 TMEM167A TMEM167B TMEM17 TMEM203 TMEM245 TMEM248 TMEM250 TMEM260 TMEM263 TMEM269 TMEM39B TMEM40 TMEM41B TMEM45A TMEM60 TMEM64 TMEM70 TMEM74 TMEM80 TMEM9B TMF1 TMOD3 TMSB15A TMSB4X TMTC3 TMUB2 TMX1 TNFAIP8 TNFSF10 TNFSF13B TNFSF18 TNFSF4 TNIP2 TNNI3 TNNT1 TNRC6B TNS1 TNS2 TOM1L2 TOP1 TOP2B TOR4A TP53I11 TP53INP1 TPD52 TPI1 TPMT TPPP3 TPST2 TPT1 TRAF3IP3 TRAFD1 TRAM1 TRAPPC2 TRAPPC3L TRAPPC6B TRAPPC8 TRAPPC9 TRDMT1 TRHR TRIB2 TRIM15 TRIM22 TRIM26 TRIM40 TRIM5 TRIM9 TRIP11 TRIP12 TRIP4 TRIQK TRMT10C TRMT61B TRNT1 TRPC6 TSC22D1 TSC22D3 TSNAX TSPAN13 TSPAN14 TSPAN18 TSPAN32 TSPAN9 TTC3 TTC33 TTC39B TTPAL TUBA1A TUBB1 TUBG2 TUSC2 TVP23B TXK TXNIP TXNL4A TXNRD1 TYMP UBA2 UBA3 UBB UBE2A UBE2B UBE2D3 UBE2E2 UBE2E3 UBE2F UBE2G1 UBE2G2 UBE2J1 UBE2L3 UBE2Q2 UBE2V2 UBE2W UBE2Z UBE3B UBE4B UBLCP1 UBQLN1 UBQLN2 UBR4 UBXN2A UBXN2B UCHL5 UFL1 UFM1 UGGT2 UGP2 ULK3 ULK4 UNC45A UNK UPF3A UPRT USF3 USP1 USP12 USP20 USP22 USP32 USP33 USP34 USP44 USP6 UTP14A UTP23 UTRN VAC14 VAMP3 VAMP7 VANGL1 VAV1 VCF1 VCPIP1 VDAC2 VDAC3 VEPH1 VEZT VMA22 VMP1 VN1R1 VNN1 VPS13A VPS13B VPS13D VPS25 VPS26A VPS37C VPS41 VPS4B VPS8 VRK2 VTA1 VWA8 WAPL WASHC4 WBP1 WBP11 WDPCP WDR11 WDR26 WDR35 WDR36 WDR41 WDR44 WDSUB1 WDTC1 WEE1 WIPF2 WIPI1 WNK1 WRNIP1 WTAP WWOX WWP1 XAB2 XAF1 XK XKR3 XRCC2 XRCC6 XRN1 YBX3 YEATS2 YIF1B YIPF2 YPEL5 YTHDF2 YTHDF3 YWHAG YWHAZ ZAP70 ZBTB2 ZBTB33 ZBTB45 ZC3H12B ZC3H13 ZC3H3 ZC3H6 ZC3HAV1 ZCCHC10 ZCCHC17 ZDHHC15 ZDHHC16 ZDHHC3 ZEB1 ZEB2 ZFAND1 ZFAND6 ZFHX3 ZFP90 ZFR ZFYVE21 ZIK1 ZKSCAN7 ZMAT3 ZMIZ1 ZMPSTE24 ZMYM2 ZMYM5 ZMYM6 ZMYND11 ZMYND12 ZNF117 ZNF146 ZNF148 ZNF154 ZNF205 ZNF211 ZNF227 ZNF25 ZNF256 ZNF260 ZNF281 ZNF292 ZNF304 ZNF317 ZNF326 ZNF33A ZNF33B ZNF34 ZNF347 ZNF367 ZNF385D ZNF397 ZNF41 ZNF415 ZNF429 ZNF431 ZNF440 ZNF468 ZNF524 ZNF559 ZNF575 ZNF580 ZNF582 ZNF595 ZNF600 ZNF611 ZNF616 ZNF639 ZNF665 ZNF675 ZNF677 ZNF726 ZNF766 ZNF780A ZNF816 ZNF83 ZNF85 ZNF91 ZNF92 ZNG1A ZNRF2 ZRSR2 ZWILCH ZZEF1
